Paper: PMC12540932
Gene lists read by software from the paper's tables and supplementary files (Rummagene). Names were converted to human gene symbols, whatever the organism studied; row order is not kept.

Column: 41531_2025_Article_1147.nxml-Table_2-Gene
Genes (15): AK5, ARL17B, B2M, BAG3, CACNA2D3, CHORDC1, CIRBP, CRYAB, GPC6, MOBP, PAM, RIMS1, SEMA5A, SIPA1L2, TMEM163

Column: 41531_2025_1147_MOESM2_ESM.xlsx-Supplementary_Table_1-Unnamed_1
Genes (561): ABHD3, ACTB, ADAMTS18, ADCY2, ADGRB3, ADGRL2, ADGRL3, ADGRV1, AFF3, AK5, AKAP12, ANK2, ANKRD18A, ANKRD37, ANLN, APCDD1, APOD, APOE, AQP4, ARHGAP5, ARL15, ARL17B, ASH2L, ASRGL1, ATP1A2, ATP1B2, ATP1B3, ATP2C1, ATP6V0D1, ATP6V1H, ATRNL1, AZGP1, B2M, BACE2, BAG3, BBS9, BNC2, BTG2, C1orf21, C3, CA4, CACNA2D1, CACNA2D3, CACYBP, CADM1, CALM1, CALN1, CALY, CAP2, CARNS1, CBLB, CCDC85A, CCN1, CCND1, CCSER1, CD82, CD9, CDH10, CDH13, CDH18, CDH8, CDHR3, CDKL1, CEND1, CENPP, CHGB, CHI3L1, CHORDC1, CHRM5, CHST11, CHST9, CIRBP, CLDND1, CLIC2, CLU, CNN3, CNTN1, CNTN5, CNTNAP4, COL4A1, COL4A2, COLEC12, COLGALT2, COX4I1, CPLX2, CPM, CPXM2, CRISPLD2, CRYAB, CRYZ, CSGALNACT1, CSMD1, CSMD3, CST3, CTNNA2, CTNNA3, CXCL12, CYP27A1, DAB1, DDX3Y, DGKB, DGKI, DHCR24, DLGAP1, DMD, DNAH7, DNAJA1, DNAJB1, DNAJB6, DOCK10, DOCK3, DPF3, DPH6, DPP7, DSCAM, DUSP1, DUSP16, DUSP5, EBF1, EDN1, EFNA5, EGFR, EGLN3, EGR1, EIF1, EIF5, EIF5B, ELL2, ELMO1, EML6, EMP1, ENHO, ENPP2, EPHA6, ERBB4, EVI2A, EZR, FAIM2, FAM107B, FAM13A, FAM184A, FAT2, FBXO2, FCGR1A, FGF14, FKBP4, FKBP5, FLT1, FMN1, FOS, FOXO1, FOXP2, FRMD4A, FRRS1, FRRS1L, FSCN1, FTH1, FTL, FXR1, GALNTL6, GAPDH, GBE1, GDI1, GFAP, GINS3, GIPC1, GLDN, GLI2, GNA14, GNAS, GNPTAB, GPBP1, GPC6, GPCPD1, GPIHBP1, GPR158, GREB1L, GRIA4, GRID2, GRIN2A, GRM8, GSG1L, GSTP1, HAMP, HBA2, HBB, HCRT, HEPN1, HERC4, HES1, HEXD, HIBCH, HILPDA, HIP1, HIVEP3, HLA-A, HLA-B, HLA-C, HLA-DRB1, HMGB1, HS6ST3, HSP90AA1, HSP90AB1, HSPA1A, HSPA1B, HSPA4L, HSPB1, HSPD1, HSPE1, HSPH1, IARS1, ID1, ID2, IDS, IER2, IFFO2, IFI27, IFITM2, IFITM3, IFRD1, IGF1R, IGFBP2, IGSF21, IL1RAPL1, ITM2A, ITPR1, JDP2, JUN, JUNB, JUND, KALRN, KANK1, KCNAB1, KCNB2, KCND2, KCND3, KCNMA1, KCNQ3, KCNQ5, KHDRBS2, KIAA1328, KIRREL3, KLC1, KLF12, KLRG1, KSR2, L3MBTL4, LAMA3, LAMP1, LDB2, LDB3, LENG8, LGR6, LIN7A, LINGO1, LINGO2, LIPA, LMCD1, LMO3, LMTK1, LRFN2, LRMDA, LRP1B, LRRC7, LRRN3, LRRTM3, LRRTM4, MAF, MAFB, MAG, MAGI2, MAMLD1, MAP1A, MAP1B, MAP2, MAP3K8, MARCHF3, MAST4, MBNL1, MFSD2A, MGAT4C, MGAT5, MGLL, MGST3, MIB1, MKNK2, MMD2, MOBP, MROH9, MRPS6, MT-ATP6, MT-ATP8, MT-CO3, MT-CYB, MT-ND1, MT-ND2, MT-ND3, MT-ND4, MT-ND4L, MT-ND5, MT-ND6, MT1E, MT1F, MT1G, MT2A, MT3, MTSS1, MTUS2, MYRIP, NAALAD2, NAALADL2, NALF1, NAV2, NCAM1, NCAM2, NCDN, NDRG1, NECAB1, NEDD4L, NEFL, NEFM, NEGR1, NEK10, NKAIN4, NKD1, NLGN1, NLGN4Y, NMNAT2, NPIPB5, NR4A1, NRG3, NRXN3, NTN1, NUPR1, OGFRL1, OLFM3, OPALIN, OPHN1, OR2L13, OTUD7A, OXR1, P4HA1, P4HA2, PABPN1, PADI2, PAM, PAQR6, PARD3, PARD3B, PBX3, PCBP1, PCDH15, PCDH7, PCED1B, PCSK1N, PCSK2, PDE1A, PDE3A, PDE4B, PDE4D, PDE8B, PDZRN3, PDZRN4, PEBP1, PEBP4, PEX5L, PFKFB3, PHACTR1, PHACTR2, PHACTR3, PHYHIP, PHYHIPL, PI16, PIK3R3, PITPNC1, PLA2G4C, PLAT, PLCB1, PLCB4, PLCE1, PLCL2, PLD5, PLEKHG1, PLIN2, PLLP, PLOD3, PLP1, PLXNA4, PMCH, PNP, POLR2F, POU2F2, PPARGC1B, PPFIA2, PPIA, PPP1R14A, PRKAG2, PRKX, PRODH, PRPF38B, PRR16, PRRX1, PRUNE2, PSAP, PSAT1, PTGDS, PTGES3, PTMA, PTN, PTP4A1, PTPN13, PTPRD, PTPRG, PTPRZ1, RAB5B, RAMP3, RANBP3L, RASGEF1C, RBFOX1, RBM25, RC3H1, RCC1, RGS5, RGS6, RIMS1, RNASE1, RNF220, ROBO1, ROBO2, ROR1, RORA, RPL10, RPL13, RPL19, RPL30, RPL41, RPS12, RPS15A, RPS19, RPS6KA3, RSPO2, RTTN, RUNX1, RUNX1T1, RYR2, RYR3, S100A1, S100A6, SARAF, SAT1, SCD, SCG5, SDK1, SEC24D, SEMA3B, SEMA5A, SERPINB1, SERPINE2, SESN1, SEZ6L, SH3D19, SH3RF1, SIK2, SIPA1L2, SIRAL2, SLC14A1, SLC18A2, SLC1A2, SLC20A2, SLC24A2, SLC25A5, SLC26A2, SLC27A1, SLC2A3, SLC35D4, SLC35F3, SLC38A2, SLC38A5, SLC4A8, SLC5A11, SLC6A1, SLC6A11, SLC7A11, SLCO1A2, SLIT2, SMAD1, SMOC1, SNAP25, SOD1, SOX8, SOX9, SPARCL1, SPC25, SPESP1, SPRED1, SRPRB, ST13, ST3GAL6, ST6GAL1, ST6GALNAC5, STAT1, STIP1, STMN4, STXBP4, SUGT1, SUMF1, SWAP70, SYNDIG1, SYT1, SYT14, TACC1, TAGLN, TCAF2, TCF7L2, TENM2, TERF2IP, TGFBR1, TH, THRB, THSD7B, TIAM2, TLE4, TMEM108, TMEM117, TMEM163, TMEM235, TMEM63A, TMEM88, TMEM98, TMTC2, TMX4, TNFSF13B, TOX3, TP53INP2, TPM2, TRDN, TRPS1, TSC22D4, TSHZ1, TTN, TUBA1A, TUBA1B, UBB, UBC, UCHL1, UNC5C, UTY, XKR4, XKR6, XPO1, XYLT1, YWHAE, YWHAH, ZFP36L1, ZFPM2, ZNF365, ZNF385B, ZNF385D, ZNF407, ZNF516, ZNRF3

Column: 41531_2025_1147_MOESM2_ESM.xlsx-Supplementary_Table_3-Supplementary_Table_3_LIME_Z-score_and_fold-change_for_prioritizing_LIME-identified_features
Genes (454): ABHD3, ACTB, ADAMTS18, ADCY2, ADGRB3, ADGRL2, ADGRL3, ADGRV1, AFF3, AK5, AKAP12, ANK2, ANKRD18A, ANKRD37, APCDD1, APOE, AQP4, ARHGAP5, ARL15, ARL17B, ASH2L, ASRGL1, ATP1A2, ATP2C1, ATP6V0D1, ATP6V1H, ATRNL1, B2M, BACE2, BAG3, BBS9, BNC2, BTG2, C1orf21, CACNA2D1, CACNA2D3, CACYBP, CADM1, CALM1, CALN1, CALY, CAP2, CARNS1, CBLB, CCDC85A, CCN1, CCND1, CD82, CDH10, CDH13, CDH18, CDH8, CDHR3, CDKL1, CENPP, CHGB, CHI3L1, CHORDC1, CHRM5, CHST9, CIRBP, CLIC2, CLU, CNN3, CNTN1, CNTN5, CNTNAP4, COL4A1, COL4A2, COLGALT2, COX4I1, CPXM2, CRISPLD2, CRYAB, CSGALNACT1, CSMD1, CSMD3, CST3, CTNNA2, CTNNA3, CXCL12, CYP27A1, DAB1, DDX3Y, DGKB, DGKI, DHCR24, DLGAP1, DMD, DNAH7, DNAJA1, DNAJB1, DOCK10, DOCK3, DPF3, DPH6, DPP7, DSCAM, DUSP1, DUSP16, DUSP5, EBF1, EDN1, EFNA5, EGFR, EGLN3, EIF1, EIF5, EIF5B, ELL2, ELMO1, EML6, EMP1, ENHO, ENPP2, EPHA6, ERBB4, EZR, FAIM2, FAM107B, FAM184A, FAT2, FCGR1A, FGF14, FKBP4, FKBP5, FMN1, FOS, FOXO1, FOXP2, FRMD4A, FRRS1, FRRS1L, FSCN1, FTL, FXR1, GALNTL6, GAPDH, GBE1, GDI1, GFAP, GINS3, GLI2, GNA14, GNAS, GNPTAB, GPBP1, GPC6, GPCPD1, GPR158, GRIA4, GRID2, GSG1L, GSTP1, HAMP, HBA2, HBB, HCRT, HERC4, HES1, HIBCH, HILPDA, HIP1, HIVEP3, HLA-A, HLA-B, HLA-C, HLA-DRB1, HMGB1, HS6ST3, HSP90AA1, HSP90AB1, HSPA1A, HSPA1B, HSPA4L, HSPB1, HSPD1, HSPE1, HSPH1, IARS1, ID1, ID2, IDS, IER2, IFFO2, IFI27, IFITM2, IFITM3, IFRD1, IGF1R, IGSF21, IL1RAPL1, ITM2A, JDP2, JUN, JUNB, JUND, KALRN, KANK1, KCNAB1, KCNB2, KCND2, KCND3, KCNMA1, KCNQ3, KCNQ5, KHDRBS2, KIAA1328, KIRREL3, KLC1, KLF12, KSR2, L3MBTL4, LAMA3, LAMP1, LDB2, LENG8, LGR6, LIN7A, LINGO1, LINGO2, LIPA, LMCD1, LMTK1, LRFN2, LRMDA, LRRC7, LRRN3, LRRTM4, MAF, MAFB, MAGI2, MAP1A, MAP1B, MAP2, MAP3K8, MARCHF3, MBNL1, MFSD2A, MGAT4C, MGAT5, MGLL, MGST3, MIB1, MKNK2, MMD2, MOBP, MROH9, MT1F, MT1G, MT2A, MT3, MTSS1, MTUS2, MYRIP, NAALAD2, NAALADL2, NALF1, NAV2, NCAM1, NCAM2, NCDN, NDRG1, NEFL, NEFM, NEGR1, NEK10, NKAIN4, NLGN1, NMNAT2, NR4A1, NRG3, NRXN3, NUPR1, OLFM3, OPALIN, OPHN1, OR2L13, OTUD7A, P4HA2, PABPN1, PADI2, PAM, PAQR6, PARD3, PARD3B, PBX3, PCBP1, PCDH7, PCED1B, PCSK1N, PCSK2, PDE1A, PDE3A, PDE4B, PDE4D, PDE8B, PDZRN3, PDZRN4, PEBP1, PEBP4, PEX5L, PFKFB3, PHACTR1, PHACTR2, PHACTR3, PHYHIP, PHYHIPL, PI16, PIK3R3, PITPNC1, PLA2G4C, PLAT, PLCB1, PLCB4, PLCE1, PLD5, PLEKHG1, PLIN2, PLLP, PLOD3, PLP1, PLXNA4, PMCH, PNP, POU2F2, PPARGC1B, PPFIA2, PPIA, PPP1R14A, PRKAG2, PRKX, PRPF38B, PRR16, PRRX1, PRUNE2, PSAP, PSAT1, PTGDS, PTGES3, PTMA, PTN, PTP4A1, PTPRD, PTPRG, PTPRZ1, RAB5B, RAMP3, RANBP3L, RASGEF1C, RBFOX1, RBM25, RC3H1, RGS5, RGS6, RIMS1, RNASE1, RNF220, ROBO1, ROBO2, RORA, RSPO2, RTTN, RYR2, RYR3, S100A1, S100A6, SARAF, SAT1, SCD, SCG5, SDK1, SEC24D, SEMA5A, SERPINB1, SEZ6L, SH3D19, SH3RF1, SIK2, SIPA1L2, SIRAL2, SLC14A1, SLC1A2, SLC24A2, SLC26A2, SLC27A1, SLC35D4, SLC38A2, SLC38A5, SLC4A8, SLC5A11, SLC6A11, SLC7A11, SLCO1A2, SLIT2, SMAD1, SMOC1, SNAP25, SOD1, SOX8, SOX9, SPC25, SRPRB, ST13, ST3GAL6, ST6GAL1, ST6GALNAC5, STAT1, STIP1, STMN4, SUGT1, SUMF1, SYNDIG1, SYT1, SYT14, TCAF2, TCF7L2, TENM2, TERF2IP, TGFBR1, TH, THRB, THSD7B, TIAM2, TLE4, TMEM117, TMEM163, TMEM88, TMEM98, TMTC2, TMX4, TOX3, TP53INP2, TRDN, TRPS1, TSC22D4, TTN, TUBA1A, TUBA1B, UBB, UBC, UCHL1, UNC5C, XKR6, XPO1, XYLT1, YWHAE, ZFP36L1, ZFPM2, ZNF365, ZNF385B, ZNF385D, ZNF407, ZNF516
